Gene lists read by software from the paper's tables and supplementary files (Rummagene). Names were converted to human gene symbols, whatever the organism studied; row order is not kept.

Genes (10): CDK2, CDK4, CDKN1A, CDKN2A, GAPDH, HPRT1, KCNH1, PGK1, TFG, TP53
Column: 41598_2023_38159_MOESM4_ESM.pdf-1-Gene_name
Caption: placed in the most favored, additionally allowed, generously allowed, and disallowed regions, respectively (Fig. **S2**)  Supplementary Information 4

Paper: PMC10349847
